Paper: PMC12391812
Source: Rummagene, which extracts columns of genes from supplementary tables. Genes are given as human symbols even where the study used another organism, and not in the table's order.

Column: mmc2.xlsx-Table_S1-Unnamed_1
Genes (375): ABCG1, ABO, ADAM33, ADAMTS8, ADCY10, ADCYAP1, ADCYAP1R1, ADGRF1, ADIRF, ADRA2B, AKAP4, ALB, ALDH1A2, ALKAL2, ALOX12, AMDHD1, ANKRD61, APOA1, APOL3, AQP3, ARAP2, ARGLU1, ARHGEF16, ARMC12, ARMCX4, ASB11, ASTN2, ATOH8, ATP2B2, AVIL, BAG3, BCL2L15, BLNK, BMP7, BPI, C2CD4B, CA11, CA3, CAPN6, CARMIL3, CASQ2, CATSPERD, CATSPERG, CCDC136, CCDC152, CCDC17, CCDC18, CCDC62, CCL1, CCL2, CCL8, CD1B, CD1E, CD2, CD300E, CD48, CD6, CD68, CD69, CD7, CD83, CD84, CDC50B, CDKL4, CDKN2B, CEACAM1, CEND1, CERS4, CERS6, CES4A, CFB, CHL1, CHRNA7, CHST1, CHST9, CIART, CLCF1, CLDN10, CLEC4A, CLEC5A, CLEC6A, CLEC7A, CNTNAP1, CORO1A, CPNE9, CR2, CRACD, CRACR2A, CRHR2, CRP, CRYBB1, CSTB, CTLA4, CXCL13, CXCR4, CYP26B1, DACT2, DEFB4A, DLGAP1, DLX2, DNAH9, DNAJA1, DNAJB1, DQX1, DUSP10, DUSP5, DYNC1I1, ECRG4, EFCAB7, EFNA4, EHF, ELL3, ENO4, EPGN, EPHA5, EPHA7, ESRRG, EXD1, EXOC8, F11, FABP9, FAM170A, FANK1, FGFR3, FLRT2, FLRT3, FLT3, FOLR2, FSTL4, FXYD2, GABRE, GALNT6, GAPT, GARIN2, GBP6, GDAP1L1, GIMAP4, GIPR, GJA4, GK, GLB1L3, GLCE, GLDC, GNB3, GPBAR1, GPLD1, GPR21, GPRIN3, GRAP2, GRHL3, GRID2, GRM1, GSTA3, GSTM3, GZMK, HEY2, HHLA2, HK3, HOXA11, HOXD3, HOXD4, HSPA12A, HSPA1A, HSPA6, HSPA8, HSPB8, HSPH1, HTATIP2, IDO2, IGF2BP2, IL17D, IL2RA, INHBA, INSIG1, INTS6L, IRX1, IRX2, IRX3, ITGA10, ITGAD, JAML, KANK4, KCNAB1, KCNH1, KCNH8, KCNK4, KCNMB3, KCP, KCTD16, KLK10, KLRB1, KYNU, L3MBTL1, LAYN, LCP1, LDOC1, LEPR, LRFN2, LRP2BP, LRRC7, LSM11, LSMEM1, LTF, LUC7L, LY9, M1AP, MAMDC4, MAP3K9, MATK, MATN4, MB, MDP1, MEGF10, MEI1, MEIS3, MMP12, MMP27, MMP9, MOXD1, MREG, MS4A8, MSR1, MTURN, MYH15, MZB1, N4BP2L2, NCF1, NCMAP, NDRG4, NECAB3, NFATC2, NFKBID, NIPAL4, NME9, NMUR1, NR1I2, NRG3, NRGN, NRROS, NTF3, NUGGC, NUPR1, NXPH2, OGT, OLR1, OOEP, OPRL1, OR2I1, OR51E1, P2RY10, P2RY2, PAPPA, PCID2, PCOLCE2, PDE10A, PDLIM3, PER2, PFKFB3, PFN4, PI16, PKLR, PLCXD3, PLD4, PLEK, PLXNA4, PNISR, POLR1H, POSTN, POU2AF1, PPARGC1B, PRKCG, PRLR, PRRT1, PTPRQ, PTPRT, PTX3, PUS10, PVALB, RAB11FIP1, RAC2, RASGRP2, RASL11A, RBM46, RBMX2, RGS20, RHO, RNASE6, RNPC3, RPL12, RSPO3, RXFP1, S100A12, S1PR3, SAMD11, SCML1, SCN11A, SCN3B, SDR42E2, SERPINI1, SHBG, SIM2, SIRPB1, SIT1, SLAMF7, SLC14A1, SLC18B1, SLC39A12, SLC45A2, SLC4A1, SLC5A5, SLC6A14, SLC6A17, SLC6A9, SLC7A4, SLCO2A1, SLCO4C1, SMAD6, SNAP25, SNRNP70, SORL1, SPACA6, SPATA45, SPOCD1, SPP1, SPTBN2, SRRM5, SRXN1, ST6GAL2, STAG3, STX1A, SYT2, SYT5, TATDN3, TBX19, TESC, THPO, TKTL1, TMC8, TMCO2, TMEFF1, TMEM106A, TMEM138, TMEM156, TMEM26, TMOD4, TMPRSS9, TMSB10, TNFRSF4, TREM2, TRIB3, TRIM29, TRIM9, TRPA1, TRPM3, TTYH2, TUBA4A, TVP23A, TYROBP, UBD, VEPH1, VIT, VSIG2, VSTM1, VTN, WDFY4, WDR27, WDR97, WIPF2, WNT16, WNT2, YJEFN3, ZC3H13, ZMAT1, ZNF311, ZSCAN30
